Source: Rummagene, which extracts columns of genes from supplementary tables. Genes are given as human symbols even where the study used another organism, and not in the table's order.

Genes (23): RNF5, BFAR, MARCHF6, RNF139, RNF170, MARCHF4, CGRRF1, RNF128, MARCHF2, RNF26, TRIM13, RNF103, RNFT1, TMEM129, RNF145, RNF13, ZNRF4, RNF185, RNF148, MARCHF8, RNF150, MARCHF3, TRIM59
Column: elife-57306-supp1.xlsx-Table_S1_E3_features-TABLE_S1
Caption: predicted topology, and proximity to RING domains or other prominent structural features (Figure 1A, **Supplementary file 1**)  Data Tables 1-12: ER-E3 LC-MS/MS (1-8) and cDNA/siRNA sequence (9-12) supporting information.Supplemental Table 1- ER-resident E3 features and positioning of FLAG-HA epitopes. Supplemental Table 2- Unique protein signatures of ER-resident E3 pulldowns identified by LC-MS/MS and BSCG analysis. Supplemental Table 3- Common contaminants removed from BSCG and SINQ analyses. Supplemental Table 4- Unique ER-resident E3 interactors identified by SINQ analysis of LC-MS/MS dataset. Supplemental Table 5- High-confidence candidate interacting proteins (HCIPs) of ER-resident E3s. Supplemental Table 6- NanoString quantitative transcriptomic codeset of ER-resident E3s. Supplemental Table 7- Targets of UPR transcription factors among ER-resident E3 HCIPs. Supplemental Table 8- BSCG analysis of RNF26Y432A compared to RNF26WT. Supplemental Table 9- ORF sources for ER-resident E3. Supplemental Table 10- ORF sources for HCIPs Supplemental Table 11- siRNA sequences Supplemental Table 12. Statistical analyses

Genes (15): SUN1, STAU1, SVIL, GNAI3, UBR5, TPM3, LAMC1, PPP1R12B, AKAP8, ARL6IP5, HMGB3, SMC2, TPM1, HAT1, CDK1
Column: elife-57306-supp1.xlsx-Table_S3_Contaminants-Unnamed_2

Genes (16): NASP, TPM4, EIF3E, RCC1, DNM2, EEF1D, MYH9, MYL6B, BRD2, TMOD1, CSTF2, CKAP4, LMNB1, SET, MSH6, DSG1
Column: elife-57306-supp1.xlsx-Table_S3_Contaminants-Unnamed_4

Genes (14): IPO9, RTF1, TFG, DSG2, HUWE1, MEPCE, PDCD2, FHOD3, VAT1, SEPTIN7, IPO4, TAF15, WBP2, SF3B3
Column: elife-57306-supp1.xlsx-Table_S3_Contaminants-Unnamed_6

Genes (17): DDX23, RTCB, TMOD2, TMOD3, STMN3, SF3B5, MYO6, ABCF2, NDC1, OLA1, XPO7, AAAS, FANCI, RAI14, SATB2, PELO, LEMD3
Column: elife-57306-supp1.xlsx-Table_S3_Contaminants-Unnamed_8

Genes (53): PGRMC1, NDUFS2, DHCR24, WLS, HADH, TMEM165, HS2ST1, SIGMAR1, EMC10, UBE2G2, HMGCR, TM9SF2, AUP1, SCD, CSK, BFAR, DPYSL2, FADS2, UFD1, ALDH9A1, VAMP7, HERPUD1, NPLOC4, AMFR, CLN6, COPE, DNAJC16, THEM6, ITCH, BAG6, OSBPL8, CBR1, DERL1, LPCAT1, ERLIN1, GLG1, CGRRF1, TMX2, APMAP, PREB, SLC30A6, PSMB2, RPS27A, DGKE, FAF2, SQLE, ATAD1, UBAC2, RNF170, TMED1, PTDSS2, TYMS, EIF2AK3
Column: elife-57306-supp1.xlsx-Table_S5_HCIPs-Unnamed_3

Genes (63): CTSD, AP3B1, SRP9, DPYSL2, HMGCR, WWP2, NCSTN, PI4K2A, SLC27A3, SLC30A6, UBE2M, SLC3A2, HADH, TNFRSF10B, TM9SF2, DHCR7, TFRC, NDUFS2, S100A8, BAG2, ATAD1, FAM8A1, WDR6, SEL1L, MARCHF2, S100A9, P4HA1, CYB5A, AASDHPPT, SERPINB3, OS9, LSR, APLP2, SPCS2, MARCHF3, DCD, TMEM9, NOTCH2, TYMS, SLMAP, ENDOD1, SEC23IP, UBE2J1, ALDH9A1, ILF3, HMOX2, ASPH, TMX2, HERPUD1, TMEM201, NEDD4L, PTPRF, CBR1, VAMP7, CLN6, HERPUD2, ATF6B, CHPF2, CLPTM1, SLC39A10, RNFT1, ITCH, SLC39A14
Column: elife-57306-supp1.xlsx-Table_S5_HCIPs-Unnamed_12

Genes (61): ALDH1B1, SDF2L1, SLC39A14, GRAMD1A, YWHAH, BAG2, LACTB, NOTCH2, SORT1, WLS, TMEM33, TYMS, CA2, MARCHF4, PPP1CA, S100A9, CLPTM1L, FEN1, ZMPSTE24, ATP13A1, PGM1, LSR, MARCHF8, TXNDC15, TMBIM6, TNFRSF10B, VAMP7, PREB, EMC7, STUB1, GLA, PTK7, EXOSC3, DGKE, LPCAT1, PTPRF, NCSTN, DIS3, CCDC47, TFRC, CDKAL1, DNAJC18, WDR6, MARCHF6, DNAJC16, PON2, TRAFD1, HYOU1, PRDX6, CTSB, RAB5C, DNAJB12, MOSPD2, TXNRD1, HMGCR, PDE3B, CLN6, CBR1, ITCH, HMOX2, PTDSS2
Column: elife-57306-supp1.xlsx-Table_S5_HCIPs-Unnamed_21

Genes (41): YWHAH, CBR1, RNF26, TIAL1, TYMS, HADH, HYOU1, CTSB, TMBIM6, ATXN2L, LRRFIP2, CA2, CLN6, SAMM50, PEPD, TMUB2, MTX2, S100A8, TMCO1, COPS2, LRCH3, ENDOD1, TMED1, PDLIM1, DIS3, RAB11FIP1, S100A9, NDUFA10, BLVRA, BRI3BP, RNFT1, IDH2, RNF139, TIMM44, TMEM43, ETF1, ERLIN1, RNF5, SOAT1, RNF103, TMEM33
Column: elife-57306-supp1.xlsx-Table_S5_HCIPs-Unnamed_30

Genes (58): SLC7A2, RNF139, HMGCR, RAB11FIP1, SSR1, EPHX1, CDKAL1, ITCH, SLC30A5, KIAA2013, CCDC47, CANX, SLC39A10, RNF148, ADPGK, PTK7, TMX1, PON2, DNAJC13, ATF6, APLP2, RNF103, SLC30A6, LMAN2L, GLG1, ALDH1B1, SIGMAR1, WWP2, AAMP, TM9SF3, WDR6, ABHD13, TMEM165, ATP6V0A1, TNFRSF10B, WLS, DNAJB11, CTSB, SLC25A13, AFG3L2, PTPRF, CLPTM1L, HLA-A, LSR, ITM2B, HAX1, SLC27A2, VDAC1, ATF6B, ATP6V0A2, ZDHHC5, SDF2L1, RNF128, TFRC, NEDD4L, SDF2, FADS2, LMAN2
Column: elife-57306-supp1.xlsx-Table_S5_HCIPs-Unnamed_39

Genes (44): ATG9A, HADH, RNF5, ASPH, RNF170, PSMB2, HSD17B12, UGGT1, BRI3BP, RNFT1, GEMIN4, EXOSC3, SIGMAR1, RNF103, ERLIN1, C6orf120, ATAD1, TMUB1, SLC27A3, SRPRB, UFD1, NPLOC4, ACSL4, SACM1L, ATP6V0A2, ABHD13, ITPR3, EXOSC10, RNF185, TMBIM6, SAR1A, SQLE, ERLIN2, S100A9, DIS3, TMCO1, TMX3, TMEM259, IDH2, COPS2, APMAP, TMUB2, CBR1, ALDH1B1
Column: elife-57306-supp1.xlsx-Table_S5_HCIPs-Unnamed_48

Genes (49): SSR4, CPNE3, TRIM13, ATP13A1, IDH3A, PPIF, SDF2, VPS4A, DGKE, HMOX2, CDKAL1, PNPLA6, HMGCR, TMX3, AASDHPPT, AP3B1, DIS3, SLC27A3, ESYT1, SFXN1, PDE3B, RNF139, SIGMAR1, MLF2, AP3S1, TMEM43, DNAJC13, ATF6B, SAE1, COPS2, DNAJB11, TMBIM6, ALDH1B1, HAX1, CTSB, KIAA2013, DNAJB6, GRAMD1A, SLC30A5, SLC27A2, TMEM129, PON2, IDH2, MTX2, NEDD4L, ZNRF4, SDF2L1, EPHX1, UCK2
Column: elife-57306-supp1.xlsx-Table_S5_HCIPs-Unnamed_57

Genes (18): RNFT1, TRIM13, RNF150, RNF5, RNF103, TRIM59, RNF139, RNF26, MARCHF2, MARCHF6, RNF13, RNF170, RNF128, RNF145, RNF185, MARCHF8, CGRRF1, BFAR
Column: elife-57306-supp1.xlsx-Table_S6_Nanostring-TABLE_S6; elife-57306-fig2.xlsx-Sheet1-SOURCE_DATA_-_Figure_4_-_figure_supplement_1B; elife-57306-fig3-data1.xlsx-Sheet1-SOURCE_DATA_-_Figure_3B

Genes (21): CANX, COPE, UGGT1, HERPUD1, TMEM165, SSR1, SLC3A2, HYOU1, ERLEC1, ATF6, ERLIN1, SDF2L1, DNAJB11, OS9, HAX1, UBE2G2, SPCS2, SEL1L, DERL1, SSR4, SRPRB
Column: elife-57306-supp1.xlsx-Table_S7_UPR-related_HCIPs-TABLE_S7

Genes (14): TIAL1, SAMM50, RNFT1, TMEM43, BLVRA, TMCO1, LRRFIP2, LRCH3, ENDOD1, MTX2, RAB11FIP1, TIMM44, RNF26, CA2
Column: elife-57306-supp1.xlsx-Table_S8_RNF26_HCIPs-Unnamed_3

Genes (29): DHCR24, CLPTM1L, TMED10, ATP13A1, RNF26, FAR1, FAAH, FAF2, EMC10, AUP1, SLC27A4, ITPR3, VDAC1, TMEM43, ENDOD1, EMC1, TMEM33, SAMM50, HERPUD2, CA2, ALDH3A2, TMED1, BAG2, EMC7, KLHL12, HACL2, SIGMAR1, MTX2, TMCO1
Column: elife-57306-supp1.xlsx-Table_S8_RNF26_HCIPs-Unnamed_12

Genes (5): TMEM43, TMED1, RNF26, TMEM33, ENDOD1
Column: elife-57306-supp1.xlsx-Table_S11_siRNAs-Unnamed_3

Genes (6): RNFT1, RNF13, RNF170, RNF5, RNF139, CGRRF1
Column: elife-57306-supp1.xlsx-Table_S12_Stats-TABLE_S12

Paper: PMC7332293
